Gene lists read by software from the paper's tables and supplementary files (Rummagene). Names were converted to human gene symbols, whatever the organism studied; row order is not kept.

Genes (8): CD274, CLEC4C, PDCD1LG2, CD8A, CD4, THBD, PTPRC, IL3RA
Column: mmc3.docx-0-Antibody

Paper: PMC11068930
